Paper: PMC2528195
Source: Rummagene, which extracts columns of genes from supplementary tables. Genes are given as human symbols even where the study used another organism, and not in the table's order.

Column: gkn463_nar-00006-a-2008-File003.xls-SupTable3-Unnamed_4
Caption: [Supplementary Data]
Genes (211): LSM7, SNRPD2, SRPK3, SRPK1, SF3B3, HNRNPM, ILF3, RBMXL2, HNRNPC, HNRNPH2, ALYREF, PRPF8, CLK1, PRPF6, ZRSR2, DDX3Y, ELAVL3, SNRPE, CDC5L, RBM3, PPIL2, RBFOX1, HNRNPL, LSM8, HNRNPF, ELAVL4, PAXBP1, DDX41, DHX35, MAGOH, MATR3, PRPF40A, LSM4, HNRNPH1, HSPA8, SNRNP200, TXNL4A, PPM1G, TIAL1, NOVA1, SRRM2, U2AF1L4, SF3B6, CELF5, EEF1A1, PCBP1, PABPC1, RBMS1, SMU1, HSPA5, SRPK2, MSI1, U2AF2, SF3B2, TIA1, AQR, SRSF1, LSM3, SNRPA1, PPIL1, CLASRP, LSM6, SNU13, PRPF3, WTAP, ILF2, SNRNP70, DDX46, SLU7, DHX9, PPWD1, SF1, MOV10, SRSF2, PCBP3, SRSF10, ZNF207, ACIN1, BCAS2, EFTUD2, PTBP1, MFAP1, DDX17, SNW1, WBP11, SNRPG, PSEN1, IGF2BP3, BUD13, RALY, HNRNPA1, SREK1, IK, CELF3, CELF2, PTBP2, EIF2S2, TOP1MT, CELF1, SYNCRIP, SRSF6, HNRNPLL, U2AF1, DNAJC8, CIRBP, SRRT, SNRNP27, SRSF5, CLK4, TNPO1, NONO, PRPF31, HNRNPUL1, SRSF3, SSB, YBX3, SFPQ, SNRPB2, U2SURP, HNRNPK, PRPF18, CWC15, PSIP1, SRSF7, DDX39A, HNRNPAB, HNRNPR, NAA38, CD2BP2, SNRPC, SNRPB, SRSF4, PCBP4, SF3A3, SRSF11, PPIE, SNRPF, CLK3, CDC40, PCBP2, DHX8, MYEF2, HNRNPA0, CDK12, TCERG1, CWC22, CRNKL1, SNRPD1, DHX15, PUF60, RBM17, SF3A1, PLRG1, SPEN, NUDT21, SNRPD3, HNRNPD, SMNDC1, SNRPN, PRP4K, PRPF4, RBM5, LSM5, CLK2, HNRNPA2B1, TFIP11, ELAVL2, PRPF19, SYF2, SF3B1, RBM39, HNRNPU, NCBP2, RBM15, CTNNBL1, PTBP3, ESS2, RAB43, LUC7L3, LSM1, RBM22, HNRNPA3, SF3A2, CELF4, MSI2, USP39, HNRNPDL, TRA2B, INTS6, ELAVL1, PPIH, RBMX, THOC1, SART1, BUD31, SRRM1, SNRPA, NOVA2, GRSF1, MTREX, THOC6, TOPORS, HNRNPH3, DDX5, DHX38, YBX1, C1QBP, XAB2, BUB3, FMR1, SNRNP40

Column: gkn463_nar-00006-a-2008-File003.xls-SupTable4-Unnamed_2
Caption: [Supplementary Data]
Genes (53): NONO, DDX17, EIF3A, NELFE, YBX3, SRSF3, SNRPA, WBP11, SRSF6, TNPO1, HNRNPA1, SF3A3, CELF2, SNRPG, DDX3Y, SRSF2, HNRNPC, CLK1, PRPF31, RBMS1, ELAVL1, SNRPC, PABPC1, PCBP2, HNRNPK, HNRNPR, SRSF1, IK, SYNCRIP, USP39, DHX16, HNRNPDL, DDX3X, WTAP, ZRSR2, SF3A1, SSB, PPIE, PPIL2, PTBP2, YBX1, SRPK2, CDC5L, TIA1, HSPA1B, HNRNPA2B1, SRPK1, PPM1G, RBM3, CFAP20, RBMX, PSEN1, DDX5

Column: gkn463_nar-00006-a-2008-File003.xls-SupTable5-Unnamed_2
Caption: [Supplementary Data]
Genes (48): DDX3Y, HNRNPAB, CLK1, SF3A1, CELF2, NONO, LSM2, TNPO1, EIF3A, SRSF1, SRPK2, RBMS1, NELFE, SSB, DDX3X, PABPC1, SMU1, PCBP2, PRPF31, TIA1, RBM15, USP39, WBP11, IK, PRPF8, EFTUD2, SNRNP40, DDX5, PSEN1, SNRPD2, ZRSR2, PTBP2, SRPK1, RBM39, YBX1, PPM1G, HNRNPLL, DHX16, SNRPA, HNRNPA2B1, HNRNPA1, SF3A3, YBX3, CFAP20, HNRNPDL, DDX17, RBMX, PPIL2

Column: gkn463_nar-00006-a-2008-File003.xls-SupTable7-Unnamed_2
Caption: [Supplementary Data]
Genes (122): SRSF4, RBFOX1, CLASRP, SNRPB, IGF2BP3, DHX8, CD2BP2, SNRPA1, CDC5L, ELAVL1, HNRNPAB, SRPK2, THOC3, SNRPN, ILF2, WTAP, PRPF31, SF3B1, DDX39A, ALYREF, ILF3, SSB, ZRSR2, CELF4, WBP11, TXNL4A, RBM8A, PPIE, SRRT, BUD13, PCBP2, SMU1, PPIL2, NCBP2, PTAFR, PRPF19, HNRNPA2B1, SRSF1, LSM4, CLK4, SRSF3, DHX9, PPWD1, HSPA5, HNRNPA0, PPM1G, MOV10, SNRPD1, HNRNPLL, SNRNP40, DDX3Y, MYEF2, CIRBP, DDX41, MATR3, SNRPA, EEF1A1, TNPO1, PTBP3, PCBP1, SF3B2, HNRNPH1, TRA2B, MSI2, PTBP1, LSM8, HNRNPM, SRSF6, SRSF10, CELF2, TIAL1, PSIP1, PTBP2, CDC40, DHX16, SF3A3, TOP1MT, YBX1, FMR1, CELF3, PLRG1, PRPF40A, PSEN1, HSPA8, LSM1, SNRPD2, ELAVL2, CDK12, PCBP4, HNRNPDL, SRPK1, LSM3, LSM7, RBM17, DDX3X, HNRNPF, NOVA1, SF3A2, SRPK3, XAB2, NELFE, NUDT21, USP39, BCAS2, TIA1, HNRNPC, GRSF1, HNRNPA1, SNW1, RBMXL2, YBX3, RALY, RBMX, RBM15, RBMS1, PABPC1, DDX5, BUB3, NONO, LSM2, CLK3, SF3A1

Column: gkn463_nar-00006-a-2008-File003.xls-SupTable8-Unnamed_2
Caption: [Supplementary Data]
Genes (87): LSM4, CDK12, PPIL2, RBM8A, RBFOX1, PTBP3, CELF3, NUDT21, MATR3, SF3B2, ELAVL2, ALYREF, LSM7, TIA1, BUD13, TNPO1, SRRT, SNRNP40, HNRNPLL, SRPK1, PPM1G, PPIE, SF3A3, YBX3, SNRPN, SF3A2, EEF1A1, CDC40, TXNL4A, NCBP2, PRPF40A, PCBP2, SRPK2, LSM2, SRSF10, DDX3X, HNRNPC, PSEN1, KLHL3, NELFE, RALY, LSM8, RBM15, SNRPA1, PTBP1, CLASRP, NONO, HNRNPM, SNRPA, TOP1MT, PSIP1, DHX16, HSPA8, BUB3, HNRNPF, MSI2, ELAVL1, NOVA1, CFAP20, DDX39A, YBX1, USP39, WBP11, ZRSR2, SNRPD2, MOV10, CELF2, PPWD1, RBMS1, SRPK3, PTBP2, ILF3, DDX3Y, PCBP1, PABPC1, GRSF1, CELF4, DDX41, BCAS2, TRA2B, CLK3, HSPA5, IGF2BP3, MYEF2, SNW1, CDC5L, XAB2
